Paper: PMC9676505
Gene lists read by software from the paper's tables and supplementary files (Rummagene). Names were converted to human gene symbols, whatever the organism studied; row order is not kept.

Column: fimmu-13-1049884.nxml--gene
Caption: distribution of gene FAT1, EPG5, AHNAK, ERBB2, PIK3CA, HERC1, RXRA, RNF213 and HYDIN ( **Table 2**)  Mutant genes that exist significant differences between high and low TLS score groupsFAT1EPG5AHNAKERBB2PIK3CAHERC1RXRARNF213HYDIN
Genes (9): AHNAK, EPG5, ERBB2, FAT1, HERC1, HYDIN, PIK3CA, RNF213, RXRA
